Paper: PMC8581442
Source: Rummagene, which extracts columns of genes from supplementary tables. Genes are given as human symbols even where the study used another organism, and not in the table's order.

Column: fcell-09-690306.nxml--Unnamed_0
Caption: In this context, a list of phosphatase inhibitors under clinical evaluation is reported in **Table 2**  Different phosphatase inhibitors under clinical investigationVE-PTPPTP1BRIP2PPP1R15APP2AA*STARSHP2SHP1, SHP2
Genes (15): FLT3, MET, ALK, CSF1R, KIT, ZHX2, KDR, MAP2K7, BTK, SYK, ROS1, SRC, PDGFRB, EGFR, FGR

Column: fcell-09-690306.nxml--Unnamed_1
Genes (5): PTPRB, PPP1R15A, PTPN1, PTPN11, PTPA
